Paper: PMC8073667
Gene lists read by software from the paper's tables and supplementary files (Rummagene). Names were converted to human gene symbols, whatever the organism studied; row order is not kept.

Column: ijms-22-04251.nxml--Gene
Caption: in children and adults with asthma [24,25,26,27,28,29] although these results are still controversial [30,31,32,33] (**Table 1**)  Characterization of the single-nucleotide polymorphisms (SNPs) described in recent pharmacogenetic studies of the therapeutic response to bronchodilators or inhaled corticosteroids in asthmaLTBP1LOC105376110PRKG1ADRB2GLCCI1VDR
Genes (5): ADRB2, GLCCI1, LTBP1, PRKG1, VDR
